Paper: PMC5818869
Source: Rummagene, which extracts columns of genes from supplementary tables. Genes are given as human symbols even where the study used another organism, and not in the table's order.

Column: cmar-10-323.nxml--Calgranulin_B
Caption: As is shown in **Table 2**  The relationship between calgranulin B gene and MMP genes in cervical cancerMMP1MMP2MMP3MMP7MMP8MMP9MMP10MMP11MMP12MMP13MMP14MMP15MMP16MMP17MMP19MMP20MMP21MMP23MMP24MMP25MMP26MMP27MMP28
Genes (22): MMP2, MMP26, MMP3, MMP16, MMP17, MMP24, MMP27, MMP15, MMP12, MMP9, MMP20, MMP8, MMP21, MMP19, MMP7, MMP28, MMP14, MMP13, MMP25, MMP11, MMP10, MMP1
